Paper: PMC9671524
Gene lists read by software from the paper's tables and supplementary files (Rummagene). Names were converted to human gene symbols, whatever the organism studied; row order is not kept.

Column: main.pdf-2-STAT1
Genes (15): BCL2L1 EGFR NFKB1 PTK2 CDC42 CREBBP HSP90AB1 PIK3CD ERBB2 MET IGF1R PRKCA PIK3R1 PIK3CB GSK3B

Column: mmc2.xlsx-ChIRP-MS-Unnamed_0; mmc2.xlsx-ChIRP-MS-symbol
Caption: Multimedia component 2
Genes (140): HSP90AB1 SRSF3 NONO PIP PABPC1 YBX1 DDX17 MATR3 TGM1 ACOT1 HNRNPH1 PCK2 S100A9 TUBB PC NUCLEOLIN POLDIP2 RPS6 CSTA HNRNPDL SFPQ DHX9 SRSF9 MDH2 RALY RPL27 DHCR24 AK3 HNRNPC HSPE1 IGF2BP3 PFN1 SHMT2 DHCR7 COL1A1 UBC PTBP1 SERPINB12 PRSS3 NIPSNAP1 FADS2 NCCRP1 ALYREF DCD LSG1 ATP5F1B HNRNPR LYZ IDH2 JUP ACTB HNRNPH3 RPL18A SRSF1 CTSD TMEM33 HNRNPD TUBB6 RPS16 ACO2 SELENBP1 HINT2 NPC1 EBP SYNCRIP ALDH18A1 HSPD1 ACOT2 PRSS1 HNRNPA1 TUFM RPS3 EIF4A3 RAB6B PLGRKT RACK1 ACAA2 TADA2B CS SERPINA12 TUBA1C HNRNPU PEBP1 DDX39B ITGB7 H3-7 HNRNPA3 PRDX1 HNRNPAB TM9SF2 ELAVL1 SRSF2 SURF4 HSPA8 PKM RPL22 HNRNPM GGCT TUBA1B DDX39A RBMX DSG4 RPL30 RPS14 SSBP1 RPSA ARF5 IGF2BP1 DSC1 LRRC15 ALDH2 LMNA RPL14 PPIA ETFA RNH1 RPLP2 COL3A1 PRDX3 H4C1 EEF1A1 TRA2A HNRNPL ANXA2 DSG1 DDX5 HNRNPA2B1 SARDH PYCR1 SERPINB4 KHSRP HNRNPK PSPC1 ETFB HSPA9 PMPCB TUBB2A LAP3 GSTP1 EIF4A1

Column: mmc2.xlsx-TTD-symbol
Caption: Multimedia component 2
Genes (61): BTK PDCD1 CYSLTR2 IFNG ADRB1 ANGPT2 ADRB3 ADRB2 CXCL8 CTSC DPP4 TLR9 AGTR1 CRTC1 JAK2 JAK1 VCP C5AR1 BSG CD14 AAK1 GHR IL6ST CYSLTR1 CAPNS1 TPCN2 CAPN2 SERPINA5 GAK TLR2 SIGMAR1 VEGFA IMPDH2 ADRA1A TMEM97 CSF2 ESR1 TMPRSS2 IL1R1 CALCRL ADRA1D PDE5A BRD2 SLC33A1 ADRA1B IL6R CCR5 MRC1 TLR3 CAPN1 C5 IL6 PIKFYVE PIK3CD TGFB2 DHODH ACE2 PIK3CG TLR6 NR3C2 MTOR

Column: mmc2.xlsx-Drugbank-symbol
Caption: Multimedia component 2
Genes (22): ABCG2 SLC22A2 SLCO1B3 CTSA IL6R JAK2 CYP2C8 ABCB1 ABCB11 SLC47A1 SLC10A1 CYP2D6 SLC47A2 ABCC4 JAK1 SLC22A6 SLCO1B1 SLC22A8 JAK3 CYP3A4 TYK2 CES1

Column: mmc2.xlsx-GSE155249-huamn_tissue-symbol
Caption: Multimedia component 2
Genes (305): CASP5 ACVRL1 KCNH7 LGALS9 P2RY14 MYO9B FGL2 THOC6 GAS6 MCM7 S100A9 TNF APBB1IP TCF25 IFIT3 ARRB2 IL2RG SIRPB1 CYP19A1 CSTA INPP5A FZD4 SLC25A4 MXD1 CYTH1 CACNA1A RXRB PLEKHM2 FGR UBE2L6 SAMD9 NBN SRGN DNAAF1 TCN1 PCGF5 CEACAM1 RHOH ACTB BAP1 PPP1R13B KANK2 HS3ST3A1 DOK3 ALPL SLAMF7 ZC3HAV1 CLDN2 LAMP3 SMTN CEACAM3 FCGR2A TMEM71 LILRA5 SP140 CDC37 SYN1 CCL8 S100A8 APOBEC3A NDST1 PLXNA2 TXNDC11 STAT1 RASSF1 HSH2D BCL3 IFIT1 MPV17 KLK10 TREM1 IL27 PADI2 BCL2L14 SERPINA1 HBA2 CCR1 LST1 PRELID1 IFITM3 RGS18 CCL11 CA1 RAPGEF3 FOSB MMP1 TPSB2 NES FCGR3B IFIT5 LCP1 RALGDS MX1 ARAP3 HSPB6 GBP3 MARCKS H2BC21 H2AJ MMP8 TNFSF13B TNFSF10 FOS IFI44L PXDN COXFA4L3 TMT1B FLG ADAM15 UCP2 PLEK CXCL17 OAS2 CYBB PER1 CASP4 PSTPIP2 OAS3 IL17C MAFG ARHGEF15 FCER1G GNG5 CYSTM1 GBP4 AQP9 CXCL16 ITPKC LTF XAB2 MAF1 RARRES2 CHIT1 TUBA4A ATG4B OLR1 S100A11 GAK ARSL CLEC4A BASP1 GPX2 CTSE CCL7 HAMP GNL1 HESX1 MAP3K6 ITPR3 CHI3L2 PILRA P2RY13 HERC5 SFN TASL RNASE2 RTP4 SERPINB9 GUCD1 DOCK6 CLC LCN2 GCH1 OAS1 MNDA CCL18 SLC25A25 LILRB3 LILRB2 SELL KCTD20 IDO1 AKR1B10 RBP4 ERRFI1 F5 SLC25A44 IFIT2 S100P PPP1R14B GTSF1 JUN KCNJ2 FBXW5 MCTP2 PHLDB1 IGSF6 CD37 CLEC7A TYROBP RAC2 CSF2RB CLEC4D GCA PLAC8 CRISP3 CLEC3B TBCD CLDN5 IFITM2 FFAR2 STAP1 PGLYRP1 TARP GBP1 SEMA3F C12orf57 FAM32A DDX60L LCP2 EIF2AK2 TUBB4B S100A13 GPR84 PIK3IP1 FPR1 CCL3 RAF1 RGL4 ZBP1 MAP2K6 ARRDC2 SPHK1 ILRUN PIK3AP1 ALOX5AP TRIM22 CDHR5 GNG2 TCERG1 C1QC EPSTI1 RRAD CCL19 WAS CARD16 GPR141 GAPT ACTR1B SPI1 ANKRD22 ISG15 MX2 ATP7B SLC26A8 CCL4 RPH3A CPLX2 GRPEL2 CXCL10 PATL1 SP110 IFI6 PODXL KRT81 WDR74 RNF19B LY96 BLOC1S1 CSF3R CD53 PTK2B CD82 FDCSP SULT1B1 TRIM38 FCN1 BCL2A1 SHFL RAB8A C3AR1 RIGI SIGLEC14 TRAK1 HBA1 DCHS1 CDA TAOK3 ITPKB MAFF TNFSF14 GBP5 JUND EGR1 MOAP1 OASL LILRA6 CHI3L1 CLEC4E S100A12 RSAD2 EVI2B CRIP1 DAPP1 NOTCH4 RASA3 EDC4 ITGB3 SAMD9L IFITM1 SAMSN1 BCR STC1 TFEC IL1RN

Column: mmc2.xlsx-GSE155249-NHBE_cells-symbol
Caption: Multimedia component 2
Genes (287): ITGB3 LTB SCOC CREG2 PARP12 CXCL1 IL1A CSF3 PDE5A C1R ADAM32 S100A8 N4BP3 BPGM IL36G LASP1NB SLC6A14 SERPINB2 IFITM3 CENPA BCL2A1 EYA1 CXCL6 ZNF718 CYP4F3 SERPINA3 COXFA4L3 NRCAM RBM20 CDH10 NID1 KRT6B TLR2 LIF P2RY6 MANEA EHD1 BIK TNIP1 VNN1 RELB RHCG ZFP57 COL8A1 SERPINB4 C15orf62 KRT4 POU2F2 MUC21 PDZK1IP1 S100A9 IFIT3 VTCN1 PDGFB RAB15 ADCY1 ZP3 SEMA3E IFI27 SPRR2D CXCL5 IER3 PRDM1 IRF2BPL MYLK DTD2 TSC22D3 MMP1 IRAK2 CRCT1 SOCS3 PDK4 IFIH1 MCOLN3 IL6R TFCP2L1 LGALS9 PHTF2 GPNMB HBEGF WNT4 PARP9 MN1 TLL2 PLA2G4E PPARGC1A TRIML2 SMTN MXRA5 SLAMF9 TGM2 ADRB2 CXCL14 PRKACB SPRR2A ZBED2 SPRY4 IFI44 C1QTNF1 IL33 IKBKE HCAR3 MAP3K8 ALDH3A1 SAA1 HELZ2 SYTL5 ADAM8 NANOS1 FOXN1 TMT1A HEPHL1 MMP9 IFI6 BMP2 BLNK S100P FAM171B SLITRK6 KRT78 IRAK3 CYP27B1 BST2 TNIP3 SERPINB1 OAS1 TNF IL32 IRF9 MCF2 GCNT4 PLAT BCL3 CXCL3 NEDD9 EDN1 TYMP C1S IVL MYPN STC1 BIRC3 MX1 CALML3 RHOV NFKBIZ STAT5A NFKB2 SGPP2 PTPRZ1 EFNA1 IL1B CCDC24 PROS1 CENPP POU2AF1 ZC3H12A TUBA1C THBD FEZ1 LGI3 TMEM60 TLCD1 SPTLC3 SPRR1A CDC42EP2 PRELID2 SAA2 PRODH BBOX1 SLC26A9 NFKBIA IRAG2 TNFAIP3 SPRR2E SAMHD1 MX2 EGFL6 KYNU DBP ANKAR MYEOV PI3 GPR176 FRAT1 RHOF IL7R HSD17B3 OTUB2 PLAUR FRY RND1 G0S2 EXTL2 MAF SLC25A37 TNFSF14 OAS3 C3 CCL20 HSH2D ICAM1 TMEM171 VAV3 TRIM47 SCNN1B LCN2 FAM161A CSF2 PSMB9 IFI44L FAM167A EPHA4 ENPP5 IL6 PCDH7 OLFML2A MME OAS2 CFB FMO5 DNAH7 INHBA IFI35 PLA2G4F TGM1 PLSCR1 PBX1 MMP13 IFIT1 DDIT4L TCN1 S100A7 SESN3 SLC27A6 KRT24 STON1 SAMD9L RAB30 TGFB3 LY6D IFITM10 MAFF PRSS3 GBP5 MRGPRX3 CCDC15 SOD2 XAF1 MAP7D2 ATG9B TUBB3 GPR141 PADI3 EFCAB7 CORO1A FGF1 CHST2 IRF7 CSGALNACT1 KRT75 S100A12 TNFAIP2 TNNI2 OSBP2 SERPINB13 CCDC138 EPSTI1 GULP1 VIPR1 CSTB PGLYRP4 DUSP4 DTX2 CD86 TPH1 CWH43 APBA1 L3MBTL4 IFITM1 THSD7A ZNF488 KRT15 CXCL2 XDH DRAM1 SOX6

Column: mmc5.xlsx-Sheet1-Protein
Caption: Multimedia component 5
Genes (9): ERBB2 ESR1 CDC42 BCL2L1 ACE2 HIF1A STAT1 SRC PIK3R1

Column: mmc1.xlsx-1_Pharmmapper-symbol
Caption: Multimedia component 1
Genes (203): PCTP TGFBR1 GM2A MAPK1 CBS ESR1 PRKCQ MET RAP2A PARP1 PLAU KDR ADK PLAT PDK2 PADI4 ESRRG SYK CRABP2 FGG F10 NR1H4 CTSG HMGCR KIT BCAT2 SRC BLVRB NQO1 PIK3CG HINT1 ALB CTSK MMP3 AKT1 CASP1 EEA1 AKR1C3 CFD DUT TAP1 MDM2 GSTP1 SORD BCL2L1 MME GSTA1 TTPA FKBP3 CHIT1 RBP4 CA2 PDE4B FABP5 ISG20 GSK3B BTK PNMT DHFR CHEK1 HPN LCN2 CSK KYAT1 ABO AGXT S100A9 F11 RAC1 ZAP70 KIF11 SULT1A1 CES1 ESR2 PDPK1 DOT1L FGFR2 PAH RNASE2 PTPN1 HDAC8 MMP12 ITK PRKACA RFK MAPK14 SHMT1 NR1H3 FDPS RARA DPEP1 JAK3 PPARA PPARG FABP3 DHODH PLA2G2A RXRA MMP13 APAF1 CMA1 FNTA TGFB2 DHPS PGR GSR BST1 CTSB HSP90AB1 HSP90AA1 DCK EIF4E PROCR RXRB PYGL F7 AKR1B1 MAOB GSTA3 ITGAL ANXA5 AR PPP1CC PPIA FKBP1A MTHFD1 RARB FABP6 GSTM2 OAT PCK1 PDE3B TPI1 EPHX2 MAPK10 VDR PDE5A TPSB2 F2 GP1BA CCNA2 FABP7 CDA G6PD THRB EPHB4 TYMS HCK MAPKAPK2 GSTT2 CYP2C9 TEK AMY2A METAP2 NR3C2 THRA BIRC7 GRB2 ACP3 B3GAT1 MMP8 BHMT FECH MAP2K1 RARG FGFR1 MMP2 BACE1 DTYMK NOS3 REN TPH1 ADAM17 NR1I2 PIM1 PDE4D CDK5R1 TGM3 RAN SPR ELANE NR3C1 IL2 PAK6 LTA4H SHBG STAT1 LCK LGALS7 DAPK1 TTR HNMT INSR UCK2 CTSS NR1H2 DPP4 REG1A EGFR MAPK8 IGF1R JAK2 GPI

Column: mmc1.xlsx-2_BATMAN-Symbol
Caption: Multimedia component 1
Genes (72): HTR1D CYBA HRH4 RAC1 NCF1 ACE2 SIGMAR1 PDE11A CHRM3 HRH1 HTR1B ELANE HTR2B HTR2C CHRM4 CTSG HTR3A OPRM1 SLC6A4 HTR2A SLC18A2 CHRNA7 CHRM2 ADRA1A CHRM1 TLR4 DRD5 SLC6A2 SLC18A1 KCNH2 ACHE PDE5A DRD1 DRD2 CHRNA4 ADRA2C ADRA1B ADRA2B ADRA1D CALY BCHE DRD4 CACNA1C SCN5A CHRNA2 CEND1 PGRMC1 CHRNA9 ACE SCN10A CYBB HRH2 RAC3 CHRNB4 DRD3 HTR1A CHRM5 SLC22A1 OPRD1 CHRNB2 HTR7 HTR6 ADRA2A OPRK1 NCF4 NCF2 WLS CHRFAM7A RAC2 CHRNA3 GRIN3A PDE4A

Column: mmc1.xlsx-3_CTD-Gene_Symbol
Caption: Multimedia component 1
Genes (6): PARP1 TP53 MTOR KCNH2 MCL1 ABCB1

Column: mmc1.xlsx-6_Superpred-symbol
Caption: Multimedia component 1
Genes (133): FNTA FGR KDM1A HDAC9 PTK2B GSTP1 CARM1 SLC9A1 ITGB1 MAPT NOS3 MMP12 FKBP1A CHUK FASN CYP3A4 KLF5 HSD11B2 TMPRSS6 AXL PRKCZ TRIM24 PSMB1 EGLN1 HTR2C KDM5C PKN1 CA1 DUT MAOA PDE11A GRM5 EPHB2 BLM DRD3 CAPN1 FAAH GPR6 F7 LDHA TACR1 DUSP3 CSK PRMT6 PLA2G2A ALK GPR84 HRH3 QRFPR GPR55 TGM2 PIK3CA SCN3A PDGFRB CTSD HDAC8 ERAP2 PDE3A CNR2 ACE DRD1 NR3C2 GPBAR1 PHF8 NR1I2 TOP2A GCK HSP90AB1 GLS TYRO3 PTPN2 C5AR1 HDAC7 DRD2 BRD4 ACACB KLK7 CDK1 ENPP1 CACNA1B ALOX12 APEX1 CREBBP NTRK3 KEAP1 AKR1C3 FFAR4 ICMT KLK1 GUSB CYSLTR2 NOTUM MIF MMP7 CCR1 P2RX7 HIF1A ADAM10 MCHR1 TFPI CHKA KDM4C IDH1 GABRA1 CLK4 NAMPT LDHB EHMT1 SCD GRIN1 CLK2 DHODH ATG4B F13A1 NFKB1 CDC25C PIK3R1 MAP3K14 FFAR2 TNIK DCUN1D1 SLC2A1 GLRA1 APP KCNA5 KDM4A ACVRL1 SLC6A9 S1PR5 ABL1 PRCP SLC6A5 CSNK2B

Column: mmc1.xlsx-7_SwissTargetPrediction-Symbol
Caption: Multimedia component 1
Genes (103): NOS2 CCNA1 SRC FGFR1 DYRK1B RPS6KB1 SLC10A2 CHRM1 PDE1A PRKCB MTOR AKT1 REN METAP1 JAK2 BTK AVPR1B PRKCD DRD4 RIPK3 HTR7 PIM3 CTSE PDGFRA PRKCA CCNT1 CDK1 HTR1A PRKCG NPM1 STK33 FLT1 LYN SLC47A1 BCHE EHMT1 PIM1 MMP3 IGF1R PIK3CG DRD5 CHRM4 PLK4 AURKA DRD3 BIRC3 EHMT2 ADRB2 PDGFRB ADRA1D TERT CCNA2 ADRA1B CHRNB4 CSF1R CHRNA3 BAD PIK3CB PIK3CA CHRNB2 MAPK14 SIGMAR1 SLC6A3 XIAP HTR2A CDK4 PIM2 PDE11A PIK3CD CDK2 CHRNA2 FASN ADRA1A CCNE1 NOS1 FLT3 CDK9 PRKCQ MET PRKCI TBXA2R EGFR HCK NOS3 DRD1 HPGDS ALK LCK CHRNA4 PDPK1 F10 GNRHR F3 BIRC2 KDR TEK PRKCZ DRD2 TGFBR1 CCR4 ADRB1 MMP1 INSR

Column: mmc1.xlsx-8_Targetnet-symbol
Caption: Multimedia component 1
Genes (487): CCR1 RPS6KB1 MTTP IGF1R CHRNA4 LCK OXTR F2R CASR PDPK1 PTPN7 P2RY6 CTSB MLNR GCGR IRAK4 RARG THRB SELE P2RX7 MAPK9 PLAU NPY2R ITGB3 PTK2 SCN9A HCRTR2 SSTR3 GRIN1 PPARA PIM1 S1PR5 ATP4A CHRM4 ITGA4 UTS2R SIRT2 KCNH2 HTR5A NOS3 FLT4 CYP3A4 PSEN1 CASP6 CA7 HRH1 CHRM3 GPR119 ITK ICMT AXL CDK2 TBXAS1 TYK2 NR2E3 MMP13 PDGFRA AKT3 TERT CAPN1 ADRB3 HCK ESR1 NPY5R P2RY12 PTPN2 ADRA2B CES2 PRKCD ABCB1 PRKCB CYSLTR1 CLK1 MAPK10 TGFBR1 CMA1 SIRT1 SLC5A1 BCL2A1 MMP3 ICAM1 FFAR1 GCK GRM4 BRAF ANPEP FNTA ITGAV CCKBR ITGAL CSF1R TNF MLYCD MTOR MET SLC6A3 HSP90AB1 LRRK2 BDKRB1 CDK9 CCKAR NCSTN WEE1 NR1H3 ADRA2A CSNK2A1 KCNA3 MC4R APP CYP17A1 NR2F2 HRH4 TRPV1 MC5R PRKCA TACR1 DRD1 PSENEN SLC6A2 TBXA2R PTGER3 HCAR2 PRSS2 JAK2 DPP8 CA5A SIGMAR1 TLR9 EDNRA CHEK2 BTK MMP7 MDM2 KDR PTGES CLK4 SLC29A1 FAAH HTR6 EPHX2 ADORA1 PTGER2 CDC42 CHRM2 SLC6A4 MC3R ALOX15 FDPS DPP7 HTR3A NR3C1 BMP1 OPRK1 DPP4 GRM1 FKBP1A ALK AKR1B1 TEK THRA PPARD PLA2G1B FDFT1 PLA2G7 PRKACA MAPK11 RORA RXRG TACR3 PRKCQ NR3C2 STS FLT3 BCHE FOLH1 PYGL CYP2C9 HMGCR PTGER4 DRD2 CYP2C19 PTGDR2 P2RY1 PIM3 HTR2C ACE JAK3 CYP11B1 REN PIK3CA BRS3 GRM5 TPSAB1 PTGFR TNK2 CNR1 MMP8 MMP9 CA6 ADRA1B ADA HDAC8 CA4 CTSS GRB2 CHRNA7 PLG JAK1 AVPR1B ADORA3 NTSR1 PRKCG CTSD BACE2 CA13 SLC6A9 CTSL KIF11 PAK4 CDK5 DHODH MAP2K1 OPRL1 GNRHR CDC7 RAC1 PSEN2 RAF1 MAPK1 RET GRIA2 CYP19A1 PTPRC AHR CETP AVPR1A HTR1B NPBWR1 PLAT APH1A RIPK2 ITGB5 PREP PLIN5 SRD5A1 SCD CCR8 S1PR2 AKR1C3 MAPKAPK2 DPP9 MMP12 CACNA1B CACNA1G PIM2 CHRM1 HDAC3 PDE4B MCL1 BACE1 ADRA2C ADRB1 CASP8 HRH2 PARP1 DGAT1 CA9 MTNR1A APOBEC3G ACACA TSPO S1PR3 CCNA1 NR1H4 PTGS2 PLIN1 HDAC2 APH1B PTGER1 GALR3 ALPL KISS1R F2 PTPN1 ACACB BDKRB2 CYP2D6 ERBB2 CCR5 ADRA1A CDK5R1 CA2 GSK3B OPRD1 VCAM1 EDNRB METAP2 CASP7 CDK7 HSD17B1 CTSG EGLN1 CHRFAM7A PLK1 CCR4 PDE7A PDGFRB HRH3 HTR7 ADAM10 DRD3 RXRA AR FNTB PNMT GSK3A MAPK14 DRD4 PTAFR ABL1 SLC6A1 RXRB PIK3CG AGTR2 PRCP MAOA SRD5A2 CACNA1H SSTR2 HTR4 MC1R NTRK1 HCRTR1 CYP11B2 DYRK1A APOBEC3A AKT1 HSP90AA1 ADK EPHB4 ADORA2B ROCK2 CA14 PRSS1 PGGT1B RPS6KA3 MIF AURKA CCR3 KCNA5 HDAC6 ALOX5AP LIPE HTR1F F3 ELANE CA5B CDC25B IMPDH2 MPL TYRO3 SMO RELA PDE10A PDE4A HDAC4 PNP TUBB2B CXCR4 PPARG F10 SSTR4 PTPN22 PIK3CB GPBAR1 NOS2 CES1 TUBA1A GPR35 ITGA2B TYMS MTNR1B SLC5A2 GHSR HSD17B3 TACR2 SOAT1 P2RY2 DNMT1 LTA4H CHRM5 TAAR1 GRIN2B CXCR2 AKT2 MAP3K8 OPRM1 HTR2A PIK3CD SLC9A1 SSTR5 BCL2 ADAM17 GRM2 CNR2 CASP3 ESR2 MGLL ZAP70 MCHR1 BCL2L1 CXCR3 HNF4A ALOX5 MME S1PR1 TOP1 HTR1E MAOB HTR1D CYP1A2 PDE2A PDE3A PTGS1 CRHR1 DUSP3 PGR LTB4R CDK4 ECE1 CASP1 XIAP PRKCE CA1 SCN5A MMP1 CCR2 HSD17B2 F7 PLA2G2A ADRA1D ADORA2A SYK NPY1R ITGB1 CASP9 TGM2 FGFR1 PTGDR CTSK CALCRL ABCG2 PTGIR ROCK1 HSD11B1 CTDSP1 FLT1 HSD11B2 SSTR1 CA12 EGFR CXCR1 IKBKB FURIN S1PR4 HTR1A PDE5A DHFR PDE4D MMP2 HDAC1 RARB AGTR1 SRC ACHE MAPK8 NOS1 FYN TPSB2 AVPR2 CCNE2 RARA CDK1 SERPINE1 DRD5 LYN PLD2

Column: mmc1.xlsx-Target_genes_of_cepharanthine-symbol
Caption: Multimedia component 1
Genes (700): GABRA1 SLC9A1 CSF1R HCRTR2 CSNK2B FABP7 ATXN2 ITGA4 SOAT1 PLA2G7 DNMT1 EHMT2 PDK2 DUT ITGA2B GPR119 PSENEN KYAT1 HSP90AA1 PADI4 CTSD PYGL BST1 G6PD EPHB2 HDAC7 PRKCB CHRNA3 BRAF CHRM2 HTR1D CHIT1 NAMPT ROCK2 FAAH MAOB SLC47A1 ITGAV GSK3B REG1A NTRK3 EPHX2 ADORA1 CYP2D6 CHRNA9 CHUK PRKCG GNRHR ACHE PRKACA SSTR1 CRHR1 RAF1 PTGES CFD PROCR ADRA2A MIF HTR6 TGM2 BCHE KCNH2 PTGIR MMP2 CASR MC5R AKR1B1 BMP1 FLT3 EEA1 CCR2 CCNT1 PTPRC TPSB2 SRC PLG MAP3K8 GLRA1 FGG TAP1 KDR FFAR1 CHEK1 TOP2A OAT MTOR PAK6 CHRM5 CTSK FNTA HRH2 TRIM24 SPR PGRMC1 RAC1 KCNA5 CALCRL PSEN1 TGFBR1 PDPK1 HTR5A MTTP CRABP2 TBXAS1 ESRRG XIAP KEAP1 RARG ZAP70 AVPR2 AKR1C3 NPY5R CXCR1 TERT DUSP3 PARP1 CDK1 IMPDH2 ALK ALOX15 CYP2C9 ADORA2A GPR35 TYRO3 PDE11A ACACB FNTB ITGB5 BHMT SCD MAPK1 STS CYP3A4 DRD5 BACE2 AKT1 PCTP ALOX5 ITGB3 ADRB1 CA2 BIRC3 TPSAB1 PDE4B GRIN3A PIK3CA NQO1 MAP2K1 AURKA GPBAR1 KIT CTSB GPR6 NPM1 MCL1 OPRD1 BCL2A1 CCNA2 HNMT RIPK3 GPR55 SHMT1 HSD11B2 MAPK10 CDK4 CHRFAM7A NOS1 NCSTN CYP11B2 DRD3 NPY1R PSEN2 CLK4 ACE2 CA4 PRSS1 CCR3 CHRNA4 HSD17B1 NCF4 APP OPRK1 SELE RET CCR8 CYSLTR2 SULT1A1 CCR1 SSTR3 HRH1 CYP19A1 GSTT2 CYP1A2 DYRK1A HDAC6 CA14 ABCG2 JAK1 ADRB3 RARA DPP9 SLC6A9 P2RY6 CYBB TUBA1A FFAR2 ELANE DPP8 STK33 CDK7 HSD17B3 BRS3 NPY2R S100A9 DCUN1D1 CYBA SLC6A3 LDHB MMP12 NPBWR1 MAP3K14 PDE3A PDE5A MMP3 BLM FYN BIRC7 RAN SLC6A4 LIPE APH1A MC4R PTGER4 CTSG SRD5A2 SIGMAR1 LTB4R DCK BLVRB HTR7 PDE2A FDPS CDC7 FGFR2 ADRA2C CASP7 EHMT1 P2RY1 CYP17A1 SCN9A AMY2A DTYMK RORA LCK F2 ADRA1B ANPEP AVPR1A SSTR5 RXRB RPS6KB1 PLAT ADRA2B EGFR KDM1A HSD17B2 ESR2 BIRC2 ENPP1 HTR4 PPARG SCN3A GRIN2B KDM4C FABP3 CA13 S1PR5 DRD1 EIF4E S1PR4 SLC22A1 TTR HPGDS CHRM4 ACVRL1 CCKBR AKT3 CA5B THRB KDM4A SLC18A1 PSMB1 CAPN1 MME APAF1 CCNA1 GM2A KIF11 HCK BTK ROCK1 DOT1L RIPK2 GUSB HNF4A NOTUM MAPK9 OXTR AGTR1 BRD4 S1PR3 CXCR2 CCNE2 ITK F3 NTSR1 PLIN5 ICAM1 GPR84 NR2F2 TBXA2R ICMT TLR9 AGTR2 CASP1 ADAM17 PTPN22 SLC5A2 PRKCD RAC3 MC3R SCN10A IKBKB SSTR2 SLC6A5 HTR2B PLK1 HRH3 PRKCQ CDC25B TUBB2B MAPK8 CCR5 THRA ADAM10 PRKCE APOBEC3A LDHA PIM2 SLC5A1 EDNRB RPS6KA3 RAP2A BCAT2 HSD11B1 GPI RXRG CDK5R1 CTSL MAPK14 CBS TOP1 GLS ATP4A SMO CLK2 SLC18A2 PTPN2 F11 F2R METAP1 DHPS CHRNA7 OPRM1 TNK2 CCKAR CES2 HDAC4 PRMT6 TPI1 HTR1A HDAC8 CHRNB2 CSK S1PR2 PLAU CYP11B1 PNMT F7 HTR1E MET ADORA3 RNASE2 PTGER3 P2RY12 ITGB1 LGALS7 PTK2B PDGFRB KCNA3 UCK2 FN1 PLA2G1B GRM2 PTGDR2 CA7 HDAC1 NR3C2 PTGER2 PRSS2 ALB KLK7 CA12 NOS3 CTDSP1 PIM1 BDKRB1 DYRK1B CDK9 GRM5 CASP9 ADRB2 IL2 MMP8 CREBBP METAP2 IGF1R ALOX12 MMP13 EDNRA MAPKAPK2 GHSR HDAC3 CHKA TNIK TSPO JAK3 DGAT1 ABO HRH4 CMA1 F13A1 DPP4 NFKB1 CHRM3 LRRK2 QRFPR ADORA2B PTPN7 RXRA NR2E3 S1PR1 SLC2A1 PDE7A PTK2 PIK3R1 TP53 ADK HTR1B MMP7 PTGER1 APH1B SHBG DRD2 HTR2A TACR2 AXL DPEP1 SCN5A HDAC9 GRM4 AVPR1B GCK CACNA1G CACNA1B CSNK2A1 CA6 PKN1 SLC29A1 SLC10A2 CTSS MLYCD BAD CDK2 TACR3 PHF8 PLK4 ACE EGLN1 FKBP3 ISG20 PTGDR TACR1 PAH GRM1 MAOA TGFB2 PRKCA HTR2C PDE4A WEE1 PGR KDM5C FECH MC1R SIRT2 GSR CTSE PTGFR LCN2 TRPV1 KLF5 WLS HCRTR1 GRB2 NR1H2 FGFR1 CA1 BCL2 FLT1 CNR2 TGM3 PIM3 CARM1 MTNR1B C5AR1 PDGFRA GP1BA CLK1 DHFR SORD ACACA TFPI B3GAT1 HTR1F DPP7 TYMS FURIN LYN RBP4 GRIA2 FABP5 PRKCI SSTR4 ABCB1 FOLH1 NOS2 KISS1R CHRNA2 NR1H3 DAPK1 PLA2G2A APEX1 AKT2 P2RX7 SLC6A1 FGR ERAP2 ANXA5 CDA PREP IDH1 GCGR GSTA1 CASP6 CDK5 HPN HIF1A BCL2L1 PPP1CC TYK2 P2RY2 OPRL1 HTR3A PDE3B SYK PPARA ABL1 TPH1 AGXT NR1H4 FLT4 FASN CXCR4 VDR HDAC2 CASP3 PLD2 CHRM1 ADA DHODH TTPA PDE10A UTS2R PAK4 PPARD PGGT1B NCF2 TNF DRD4 CASP8 ESR1 HSP90AB1 MAPK11 REN IRAK4 ECE1 FFAR4 CXCR3 CYSLTR1 GRIN1 CDC42 ADRA1A SIRT1 ALPL PTGS2 RFK TAAR1 SLC6A2 FKBP1A MMP1 PNP APOBEC3G TMPRSS6 HINT1 EPHB4 PDE1A PTPN1 ATG4B CHEK2 GSTM2 HCAR2 RELA PIK3CD F10 GSTA3 MTNR1A CACNA1C AHR CETP RARB TLR4 HMGCR NCF1 NTRK1 CES1 CDC25C MGLL INSR CA5A PDE4D NR3C1 SERPINE1 CCNE1 BDKRB2 VCAM1 CA9 MLNR TEK PTAFR ITGAL AR JAK2 PRKCZ RAC2 MDM2 CACNA1H CHRNB4 GALR3 LTA4H MPL PIK3CG PIK3CB ALOX5AP MCHR1 ADRA1D CEND1 ERBB2 KLK1 FDFT1 PCK1 PRCP BACE1 GSTP1 MMP9 CNR1 PPIA GSK3A PTGS1 ACP3 MAPT CYP2C19 PLIN1 STAT1 SRD5A1 FABP6 NR1I2 MTHFD1 CCR4 CALY

Column: mmc3.xlsx-Sheet1-symbol
Caption: Multimedia component 3
Genes (462): LCK MC3R KDR CYP2C19 PLA2G1B ITGAV LDHA ROCK2 RELA PSEN1 IDH1 CASP3 PKN1 ADRA1B PTPN1 SHBG CXCR3 ADRB1 BACE1 FNTA PRKACA CASR IGF1R PPARG TLR9 SLC6A3 PLAU P2RX7 NR3C2 STK33 HSP90AA1 PIK3CD CCNA1 ITGB5 SCD MAPKAPK2 HMGCR TOP1 RPS6KA3 PRKCI ADORA2B PARP1 BCL2 SIGMAR1 CTSB FLT3 CTSE JAK1 ANXA5 G6PD ADA PIK3R1 CXCR2 ITK CREBBP CDK1 PDE5A STS GCGR CASP6 CYBB PPIA EPHB2 RAC2 CYP2C9 RBP4 TP53 CYSLTR2 MC1R PGR MAPK1 MTHFD1 FKBP1A P2RY6 APH1A ADRA2A CTSS MGLL AKT1 ICMT PRSS2 TYK2 F11 CCR2 APEX1 FYN ALOX12 FGFR1 FAAH SCN10A CCNE1 ITGA4 NQO1 PTK2B FKBP3 CXCR4 MAOB UCK2 AKR1B1 STAT1 TBXA2R BDKRB1 GSTP1 CTSL SHMT1 SCN3A CDC7 SSTR4 MET FFAR2 GRB2 ABL1 CASP8 KIT F7 CTSG CYP3A4 ATP4A CCR8 IKBKB CA2 ACE2 ROCK1 ECE1 DPEP1 TRIM24 TNIK PLA2G7 CHEK2 HPN PRKCQ TLR4 ADRA2B TPH1 BLM ERBB2 KEAP1 GP1BA MAOA CSF1R NOS3 DCK REG1A PDPK1 LRRK2 DNMT1 KDM4C CHRNA9 F3 TGFB2 CHRFAM7A IMPDH2 GUSB CAPN1 NR2F2 GSK3B PTGDR2 APP INSR CHRM3 SLC29A1 TFPI SORD SERPINE1 DUT S1PR5 RXRB PDE7A GLS PTGES LYN PIK3CG DYRK1A WEE1 FGFR2 ICAM1 DHPS RIPK2 HDAC1 FECH ADRA1A NR1I2 RXRA FNTB EDNRB HDAC6 MMP12 PADI4 SLC2A1 F13A1 CASP1 S100A9 PRKCE EGLN1 TPI1 ALB S1PR4 ITGB1 TNF MAPK8 RPS6KB1 CCR1 AURKA FLT4 RAC1 IL2 PTGS2 LDHB HSD17B3 CES1 TAP1 GPR35 NR2E3 NFKB1 CA12 JAK3 DPP8 MAP2K1 DPP9 CHRNA7 GSR AKT2 SRC TGM2 EGFR PTGDR FGR AR ATXN2 TAAR1 KCNA3 GPBAR1 ADORA2A REN KLF5 ELANE FLT1 DPP4 PTGS1 ABCG2 AGTR2 CCNE2 MMP3 SYK PRKCB SIRT1 ACHE HTR3A AVPR1B FASN AXL CA1 NOS1 MMP13 CYP19A1 PTPN22 TACR1 GPR84 CNR2 FDFT1 MCL1 LIPE CDK7 TYMS CHRM1 TUBB2B FOLH1 ERAP2 HDAC2 RARA TEK CDC42 GSTA1 APOBEC3A CDC25C KIF11 CCR4 ACVRL1 P2RY1 CXCR1 EPHB4 CDK9 EDNRA AHR ITGA2B TPSB2 NAMPT CHEK1 FABP5 SCN5A RAP2A PTK2 OPRM1 SOAT1 RORA PLAT PLK1 TERT AKT3 AGTR1 KDM4A ALOX5AP XIAP ADRA1D CYBA MIF SLC22A1 CARM1 ITGAL ALK CTSK PGRMC1 CDK2 ADRB3 SLC18A2 CYSLTR1 ALPL PROCR MAPK9 TSPO ABCB1 S1PR3 HDAC9 CALCRL KDM1A PIM2 JAK2 TYRO3 CHUK PRSS1 TGFBR1 OPRD1 TTR SLC6A9 CYP2D6 EEA1 HIF1A ALOX5 PTPRC BRD4 CYP1A2 MC4R ADAM10 NCF2 HTR6 ADAM17 CASP7 NPM1 DPP7 OXTR APAF1 PDE4D SIRT2 BRAF LCN2 ANPEP BCHE DHODH CDA BDKRB2 NOS2 C5AR1 SELE BTK ESR1 TRPV1 FN1 BIRC3 MME ITGB3 CCNT1 PDE2A F10 TGM3 MAPT MMP1 METAP2 ADRB2 S1PR1 METAP1 TOP2A PLA2G2A DCUN1D1 VDR NR3C1 PPARA PDE4A CA13 ACE DHFR HINT1 PDE3A SLC47A1 CHIT1 EIF4E CDK4 MAPK14 SLC6A1 MAP3K8 RAF1 F2 NCSTN SCN9A CFD GPI CCR5 F2R PNP PTGER3 EHMT1 BRS3 CSNK2B HPGDS VCAM1 DTYMK CSNK2A1 NR1H2 ZAP70 CCNA2 PLK4 MMP8 SLC9A1 MMP9 NTRK1 MAPK11 ISG20 PRKCA WLS CMA1 PIK3CB PDE4B BCL2A1 MMP2 PIK3CA APOBEC3G HSP90AB1 BCL2L1 MDM2 PCTP PTGFR ATG4B RIPK3 PLG SPR PAH SLC6A4 ABO SLC5A2 MAP3K14 AVPR1A RNASE2 B3GAT1 CNR1 FURIN HNF4A MTOR ACACA GSK3A CTSD OAT PSEN2 P2RY12
